Source: Rummagene, which extracts columns of genes from supplementary tables. Genes are given as human symbols even where the study used another organism, and not in the table's order.

Genes (6): BCL2, DDIT3, EIF2A, GAPDH, MAPK10, XBP1
Column: fnmol-18-1700897.nxml-TABLE_2-Gene_name

Genes (5): BCL2, DDIT3, GAPDH, MAPK10, XBP1
Column: fnmol-18-1700897.nxml-TABLE_2-Encoded_protein

Paper: PMC12708560
